Paper: PMC8886010
Gene lists read by software from the paper's tables and supplementary files (Rummagene). Names were converted to human gene symbols, whatever the organism studied; row order is not kept.

Column: main.nxml--Clinicopathologic_features
Caption: The genomic changes associated with available clinicopathological data for 1080 samples were summarized in **Table 2**  Clinicopathologic characteristics related to genomic alterationsAge <= 60 vs age > 60KRASFemale vs maleCDKN2BARPrimary vs metastasisTP53CDKN2ASMAD4MYCSMARCA4FGFR1KMT2CLiver vs other metastatic sitesGNAS
Genes (11): AR, CDKN2A, CDKN2B, FGFR1, GNAS, KMT2C, KRAS, MYC, SMAD4, SMARCA4, TP53

Column: mmc2.xlsx-Table_S1-Unnamed_1
Genes (40): ABL1, ALK, AMER1, ATR, BRAF, CBL, CDK12, CHD2, CSK, DAXX, EPHA2, ERRFI1, FANCC, FGF14, FGR, FYN, GLI3, HGF, IKZF1, JAK3, KLHL6, KMT2A, LYN, MDM4, MSH2, NEK11, NRAS, PIK3CD, PPP2R1A, PRKN, PTK6, RBM10, RUNX1T1, SMAD2, SOX2, STK11, TGFBR1, TP53, WEE1, ZNF750

Column: mmc2.xlsx-Table_S1-Unnamed_2
Genes (40): ABL2, APC, ATRX, BCL2L2, BCR, BRCA1, CCND1, CDK4, CHD4, CSNK1A1, DDR1, EPHA3, ESR1, FANCD2, FGF19, FH, GABRA6, GNA11, HNF1A, IL7R, JUN, KMT2A, LZTR1, MED12, MSH6, MYC, NF1, NRG1, PAX5, PIK3CG, PRDM1, PTPN11, RET, RXRA, SMAD3, SOX9, STK24, TGFBR2, TPMT, WEE2

Column: mmc2.xlsx-Table_S1-Unnamed_3
Genes (40): ACVR1B, AR, AURKA, BCL2, BCL6, BRCA2, CCN6, CCND2, CDK6, CHEK1, CTCF, DDR2, EPHA5, ETV1, FANCE, FGF23, FLCN, GATA1, GNA13, HRAS, INHBA, KAT6A, KMT2C, MAGI2, MEF2B, MST1R, NF2, NRG3, NTRK1, PBRM1, PIK3R1, PREX2, QKI, RICTOR, SDHA, SMAD4, SPEN, SUFU, TIE1, TSC1

Column: mmc2.xlsx-Table_S1-Unnamed_4
Genes (40): ACVR2A, ARAF, AURKB, BCOR, BRAF, BRD4, CCND3, CDK8, CHEK2, CTNNA1, DICER1, EPHA7, ETV4, FANCF, FGF3, FLT1, GATA2, GNAQ, HSD3B1, INPP4B, KDM5A, KMT2D, MAP2K1, MEN1, MTOR, NFE2L2, NSD1, PDCD1LG2, PDGFRA, PIK3R2, PRKAR1A, RAC1, RIT1, SDHB, SMARCA2, SPOP, SYK, TMPRSS2, TSC2, WT1

Column: mmc2.xlsx-Table_S1-Unnamed_5
Genes (40): ADAM29, ARFRP1, AXIN1, BCORL1, BRIP1, CCNE1, CDKN1A, CIC, CTNNB1, DNMT3A, EGFR, EPHB1, ETV5, FANCG, FGF4, FLT3, GATA3, GNAS, HSP90AA1, IRF2, KDM5C, KRAS, MAP2K2, MET, MUTYH, NFKBIA, NTRK1, PDGFRA, PKD2, PRKCI, RAD50, RAF1, RNF43, SDHC, SMARCA4, SPTA1, TAF1, TNFAIP3, TSHR, XIAP

Column: mmc2.xlsx-Table_S1-Unnamed_6
Genes (40): ADGRA2, ARID1A, AXL, BCR, BTG1, CD274, CDKN1B, CRBN, CUL3, DOT1L, ERBB2, ETV1, ETV6, FANCL, FGF6, FLT4, GATA4, GRIN2A, IDH1, IRF4, KDM6A, LCK, MAP2K4, MITF, MYB, NKX2-1, NTRK2, PDGFRB, PLA2G1B, PRKDC, RAD51, RARA, ROCK1, SDHD, SMARCB1, SRC, TBX3, TNFRSF14, TYK2, XPO1

Column: mmc2.xlsx-Table_S1-Unnamed_7
Genes (40): AKT1, ARID1B, BAP1, BIRC5, BTK, CD79A, CDKN2A, CREBBP, CXCR4, DPYD, ERBB3, ETV4, EZH2, FAS, FGFR1, FOXL2, GATA6, GRM3, IDH2, IRS2, KDR, LIMK1, MAP3K1, MLH1, MYC, NOTCH1, NTRK3, PDK1, PLCG2, PRSS8, RAF1, RET, ROCK2, SETD2, SMO, SRMS, TCF7L2, TNFSF11, U2AF1, YES1

Column: mmc2.xlsx-Table_S1-Unnamed_8
Genes (39): AKT2, ARID2, BARD1, BLK, CD79B, CDKN2B, CRKL, CYLD, EGF, EMSY, ERBB4, ETV5, FAM135B, FAT1, FGFR2, FOXP1, GID4, GSK3B, IGF1R, ITK, KEAP1, LMO1, MAP4K5, MPL, MYCL, NOTCH2, NUP93, PIK3C2B, PMS2, PTCH1, RANBP2, ROS1, SF3B1, SNCAIP, STAG2, TEK, TNK2, UGT1A1, ZBTB2

Column: mmc2.xlsx-Table_S1-Unnamed_9
Genes (40): AKT3, ASXL1, BCL2, BLM, CARD11, CDC73, CDKN2C, CRLF2, CYP2C19, EGFR, ERCC1, ETV6, FBXW7, FGFR3, FRS2, GLI1, H3-3A, IGF2, JAK1, KEL, LRP1, MCL1, MRE11, MYCN, NOTCH3, PAK3, PIK3CA, POLD1, PTEN, RARA, RPTOR, SIK1, SOCS1, STAT3, TENT5C, TERT, TMPRSS2, TOP1, VEGFA, ZNF217

Column: mmc2.xlsx-Table_S1-Unnamed_10
Genes (39): ALK, ATM, BCL2L1, BMX, CBFB, CDH1, CEBPA, CSF1R, CYP2D6, EP300, ERG, EWSR1, FANCA, FGF10, FGFR4, FUBP1, GLI2, HCK, IKBKE, JAK2, KIT, LRP1B, MDM2, MS4A1, MYD88, NPM1, PALB2, PIK3CB, POLE, PTK2, RB1, RUNX1, SLIT2, SOX10, STAT4, TET2, TOP2A, VHL, ZNF703

Column: mmc2.xlsx-Table_S2-Unnamed_1
Genes (40): ABCB11, ALK, APC, ATRX, BMP5, CBLB, CDK7, CIC, CTNNB1, DDX10, EIF4A2, ERBB3, EZH2, FAT1, FOXP1, GNAQ, HEY1, HFM1, IDH1, KDM6A, LMO1, MGA, MUS81, NFE2L2, NTHL1, PDCD1LG2, PLXNB1, POLQ, PRKACA, RAD23A, RARA, RBM10, RICTOR, RUNX1T1, SHOC2, SOX2, TCF3, TOP2A, UBE2T, XRCC2

Column: mmc2.xlsx-Table_S2-Unnamed_2
Genes (40): ABI1, APEX1, AURKA, BMPR1A, BRAF, CCDC6, CDK8, CIITA, CTNND2, DDX3X, ELANE, ERBB4, EZR, FAT4, FRK, GNAS, HGF, IDH2, KDR, KIT, LRP1B, MGMT, MUTYH, NAB2, NFIB, NTRK1, PDGFB, PML, POT1, PRKAR1A, RAD23B, RBX1, RIF1, RXRA, SHPRH, SOX9, TCF7L2, TOP3A, UBE2V2, XRCC3

Column: mmc2.xlsx-Table_S2-Unnamed_3
Genes (40): ABL1, APEX2, AXIN1, BRAF, CCNB1IP1, CDKN1A, CLIP1, CTR9, DDX5, ELF3, ERC1, FAAP100, FBXW7, FGFR1, FRS2, GPC3, HIF1A, IGF1R, KEAP1, KMT2A, LZTR1, MITF, MYB, NFKBIA, NTRK2, PDGFRA, PMS1, POU2AF1, PRKCH, RAD50, RDM1, RIT1, SBDS, SLC25A13, SPEN, SS18, TCL1A, TOP3B, UNG, XRCC4

Column: mmc2.xlsx-Table_S2-Unnamed_4
Genes (39): ABRAXAS1, APLF, AXIN2, BRCA1, CCND1, CDKN1B, CLK2, CUL1, DDX6, ELF4, ERCC1, FAAP20, FEN1, FGFR2, FUBP1, GRB2, HIP1, IGF2, KIT, MAD2L2, MLH1, MYB, MYC, NHEJ1, NTRK3, PDGFRB, PMS2, POU5F1, PRKDC, RAD51, RECQL, RMI1, SDC4, SLC29A1, SPO11, TDG, TOPBP1, UROD, XRCC5

Column: mmc2.xlsx-Table_S2-Unnamed_5
Genes (39): ACKR3, APOBEC3B, AXL, BRCA2, CCND2, CDKN1C, CLTCL1, CUL3, DICER1, ELK4, ERCC2, FAAP24, FES, FGFR3, FUS, GREM1, H3C2, IKBKE, KLF4, MAP2K1, MLH3, MYCL, NHP2, NOTCH2, NUDT1, PDPK1, PNKP, PPARG, PRPF19, RAD51B, RECQL4, RMI2, SDHA, SLC34A2, SPOP, TDP1, TP53, USP1, XRCC6

Column: mmc2.xlsx-Table_S2-Unnamed_6
Genes (39): ACSL3, APTX, B2M, BRD4, CCND3, CDKN2A, CNBP, CUL4A, DIS3, ELL, ERCC3, FAH, FGF19, G6PD, GRIN2A, HLA-A, IKZF1, KMT2A, MAP2K2, MLLT3, MYCN, NKX2-1, NTRK1, NUP93, PDGFRB, PER1, POLB, PPM1D, PRSS1, RAD51C, RECQL5, RNF168, SDHAF2, SLC45A3, SPRED1, TDP2, TP53BP1, USP6, YAP1

Column: mmc2.xlsx-Table_S2-Unnamed_7
Genes (39): ACVR1, AR, BAP1, BRIP1, CCNE1, CD74, CDKN2B, CNOT3, CUL5, DIS3L2, ELOA, ERCC4, FAM135B, FGF3, GALNT12, GSK3B, HLA-B, IL6ST, KMT2C, MAP2K4, MLST8, MYD88, NME1, NTRK2, OGG1, PER2, POLD1, PPP2R1A, PSIP1, RAD51D, RET, RNF213, SDHB, SLIT2, SPRTN, TEAD2, TP63, USP8, ZBTB16

Column: mmc2.xlsx-Table_S2-Unnamed_8
Genes (39): ACVR1B, ARAF, BARD1, BTG1, CCNH, CDKN2C, COL7A1, CUX1, DKC1, EME1, ERBB2, ERCC5, FAM47C, FGF4, GAS7, GSTT1, HLA-C, IL7R, KMT2D, MAP3K1, MMS19, MYOD1, NONO, PAK1, PER3, POLD3, PPP2R2A, PTCH1, RAD52, RET, REV1, RNF4, SDHC, SLX1A, SPTA1, TELO2, TRAF7, UVSSA, ZFHX3

Column: mmc2.xlsx-Table_S2-Unnamed_9
Genes (39): ACVR2A, AREG, BAZ1A, BTK, CCNO, CDX2, CRBN, CXCR4, DMC1, EME2, ERBB4, ERCC6, FAN1, FGFR1, GATA1, GTF2H1, HLTF, INPP4B, KNL1, MAPK1, MNAT1, NAB2, NOP10, PALB2, PHF6, POLD4, PPP4R1, PTEN, RAD54B, REV3L, RNF43, ROS1, SDHD, SLX4, SRC, TERT, TREX1, VEGFA, ZNF217

Column: mmc2.xlsx-Table_S2-Unnamed_10
Genes (39): AEN, ARHGAP5, BCL10, BUB1B, CD274, CEBPA, CREB3L1, CYLD, DNM2, EMSY, ERCC8, FANCA, FGFR2, FGFR4, GATA2, GTF2H3, HMBS, IRS2, KRAS, MAX, MPG, NABP2, NOTCH1, PARP1, PHOX2B, POLE, PPP4R2, PTK2, RAD54L, RFC1, RNF8, SEM1, SMAD2, SRGAP3, TET1, TMPRSS2, TREX2, VHL, ZNF479

Column: mmc2.xlsx-Table_S2-Unnamed_11
Genes (39): AFF3, ARID1A, BCL11A, BCR, CACNA1D, CD79A, CENPS, CREB3L2, CYP17A1, DNMT1, ENDOV, EREG, FANCB, FGFR3, FLT3, GATA3, GTF2H4, HMGA2, ITGAV, LASP1, MBD4, MPL, NBN, NOTCH2, PARP2, PICALM, POLE2, PPP4R3A, PTK6, RAD54L2, RFC2, ROS1, SERPINA1, SMAD3, SRSF2, TET2, TRIM37, WAS, ZNF703

Column: mmc2.xlsx-Table_S2-Unnamed_12
Genes (39): AFF4, ARID1B, BCL11B, CALR, CD79B, CENPX, CREBBP, CYSLTR2, DNMT3A, EP300, ERF, ETV5, FANCC, FGFR4, GBA1, GTF2H5, HMGB1, ITK, JAK2, LATS1, MCL1, MPLKIP, NCOA3, NOTCH3, PARP3, PIK3CA, POLE3, PPP4R3B, PTPN11, RAD9A, RFC3, RPA1, SERPINB3, SMAD4, SRY, TFE3, TSC1, WDR48, ZNF750

Column: mmc2.xlsx-Table_S2-Unnamed_13
Genes (39): AKT1, ARID2, BCL2, CAMTA1, CDC73, CETN2, CRKL, DAXX, DNTT, EPAS1, ERRFI1, EWSR1, FANCD2, FH, GEN1, H2AX, HNF1A, JAK1, LATS2, MDC1, MRE11, NCOR1, NOTCH4, NUTM1, PARP4, PIK3CB, POLE4, PPP4R4, PTPN13, RAD9B, RFC4, RPA2, SETBP1, SMARCA1, STAG2, TGFBR1, TSC2, WIF1, ZNRF3

Column: mmc2.xlsx-Table_S2-Unnamed_14
Genes (37): AKT2, ARNT, BCL2L1, CANT1, CDH1, CHAF1A, CRLF2, DCLRE1A, DOCK8, EPCAM, ESR1, FANCE, FHIT, GFI1, H3-3A, HNRNPA2B1, JAK2, LCK, MDM2, MSH2, NCOR2, NPM1, PAX3, PDGFRA, PIK3CD, POLG, PPP6C, PTPRD, RAF1, RFC5, RPA3, SETD2, SMARCA2, STAT3, TGFBR2, TSHR, WRN

Column: mmc2.xlsx-Table_S2-Unnamed_15
Genes (38): AKT3, ASXL1, BCL6, CARD11, CDH10, CHD1, CRNKL1, DCLRE1B, DROSHA, EPHA2, ETNK1, FANCF, FLCN, GJB2, HDAC1, HOOK3, JAK3, LEF1, MDM4, MSH3, NDRG1, NRAS, PAX5, PAX7, PIK3R1, POLH, PRCC, PTPRT, RAF1, RANBP2, RFWD3, RPA4, SETMAR, SMARCA4, STK11, THBS2, TSPAN31, WT1

Column: mmc2.xlsx-Table_S2-Unnamed_16
Genes (38): ALK, ATM, BCOR, CARS1, CDH11, CHD2, CRTC1, DCLRE1C, DUT, EGFR, EPHA3, ETV6, FANCG, FLT1, FUS, GLI1, HDAC2, HOXA11, JMJD1C, LIFR, MECOM, MSH4, NEIL1, NRG1, PAX7, PIK3R2, POLI, PRDM1, QKI, RAP1GDS1, RGS7, RPS6KA3, SF3B1, SMARCB1, SUFU, TIMELESS, TYK2, XAB2

Column: mmc2.xlsx-Table_S2-Unnamed_17
Genes (38): ALKBH2, ATP1A1, BCORL1, CASP8, CDK12, CHD4, CRTC3, DDB1, EBF1, EPHA7, ETV1, EWSR1, FANCI, FLT3, GLI2, HELQ, HOXB13, JUN, LIG1, MED12, MSH5, NEIL2, NRG3, PAX8, PDGFB, PIK3R3, POLK, PRDM16, RAC1, RARA, RHBDF2, RPS6KB1, SFPQ, SMO, SUZ12, TMEM127, U2AF1, XPA

Column: mmc2.xlsx-Table_S2-Unnamed_18
Genes (38): ALKBH3, ATP2B3, BIRC3, CBFA2T3, CDK2, CHEK1, CSF1R, DDB2, EED, EPHB1, ETV4, EXO1, FANCL, FLT4, GLI3, HES1, HRAS, KCNJ5, LIG3, MEF2B, MSH6, NEIL3, NSD2, PBRM1, PEDS1, PIM1, POLL, PRDM9, RAD1, RASA1, RHEB, RPTOR, SGK1, SMUG1, SYK, UBE2A, XPC, YWHAE

Column: mmc2.xlsx-Table_S2-Unnamed_19
Genes (38): AMER1, ATR, BIRC5, CBFB, CDK4, CHEK2, CSF3R, DDIT3, EGFR, EPS15, ETV6, EXT1, FANCM, FOXA1, GNA11, HEY1, HUS1, KDM5A, LIG4, MEN1, MTAP, NF1, NSD3, PCDH9, PLCG2, POLM, PREX2, RAD18, RB1, RHOA, RRM2B, SH2B3, SOCS1, TBL1XR1, TFE3, TMPRSS2, UBE2B, XPO1

Column: mmc2.xlsx-Table_S2-Unnamed_20
Genes (37): ANK1, ATRIP, BLM, CBL, CDK6, CHIC2, CTCF, DDR2, EIF3E, ERBB2, EXT2, FAS, FOXL2, GNA13, HFE, HUS1B, KDM5C, LMNA, MET, MTOR, NF2, NR4A3, NT5C2, PCNA, PLXNA1, POLN, PRF1, RAD21, RBBP8, RHOH, RUNX1, SH2D1A, SOS1, TBX3, TNFAIP3, UBE2N, XRCC1
